Gene lists read by software from the paper's tables and supplementary files (Rummagene). Names were converted to human gene symbols, whatever the organism studied; row order is not kept.

Genes (14): AGPAT2, WSCD1, PLIN5, SPATA2, EMD, WBP2, GRB10, AGPAT3, CPT1B, MLYCD, FAM50B, UBAP2, KREMEN1, TEAD3
Column: phy20003-e12481.nxml--Gene_symbol
Caption: cellular localization of PLIN4 (Fig.2) and its reduced expression in response to long-term exercise (Fig.**1**)  Gene expression correlated to PLIN4 mRNA expression in three data sets. The expression of PLIN4 was correlated to the expression of all other genes (n = 21000) detected by mRNA sequencing in biopsies from m. vastus lateralis (n = 26). The correlation coefficients were obtained before, after 12 weeks of training and the change following long-term exercise (after 12 week – before)r †FAM50BCPT1BAGPAT2EMDWBP2SPATA2GRB10PLIN5TEAD3UBAP2WSCD1AGPAT3MLYCDKREMEN1

Paper: PMC4562567
